Gene lists read by software from the paper's tables and supplementary files (Rummagene). Names were converted to human gene symbols, whatever the organism studied; row order is not kept.

Genes (219): AANAT, ABCA1, ABCA2, ACTL7B, ACVR1, ADAM17, AIMP2, AKIRIN2, AP2M1, APIP, ARHGEF16, ARPP19, ATM, ATP11B, AURKB, AURKC, BUB1B, CACNG5, CACNG7, CALCOCO2, CAMK2N2, CCDC85B, CCL24, CD93, CDK2, CEP72, CFTR, CGN, CITED1, CLDN1, CLDN14, CLDN17, CLDN18, CLDN19, CLDN20, CLDN3, CLDN7, CLDN8, CLDN9, CNR2, COIL, COMT, CRCT1, CTNND2, CTSO, CUTC, CXADR, DAPK1, DCTD, DDX17, DEPTOR, DGKA, DUSP5, DVL3, DYRK3, EBF4, EHMT2, EIF2AK1, ENOX1, EPHA7, EPHA8, EPHB3, ERBB2, ERC2, FAM167A, FAM167B, FBP1, FDX2, FHL3, FKBP4, FOXD1, FSBP, GAA, GAGE1, GAGE12F, GAGE2A, GAGE2B, GAGE2C, GAGE2E, GAGE6, GAS2L2, GHRHR, GIPR, GJA4, GJB1, GJC1, GJD4, GPR37, GPR37L1, GTPBP1, GUCA2A, HBZ, HMCES, HTT, HUNK, IFNAR1, IGF1R, IGSF5, ILF3, INKA2, ITGB6, KALRN, KCNA4, KCNAB1, KCNAB2, KCNN3, KCTD13, KCTD17, KHDRBS3, KIAA1143, KLHL12, KRT15, KRTAP4-12, KXD1, LDOC1, LHCGR, LNX1, LNX2, LSAMP, LST1, MAGEA11, MAGEB18, MAPKAPK3, MAT2B, MDP1, MMP15, MMP16, MMP24, MPG, MRPL19, MRPS24, MUSTN1, MZT2A, NADK, NAGK, NASP, NDUFS1, NECAB2, NKD2, NUMB, NUMBL, PAFAH1B3, PAICS, PAK1, PAK6, PANX1, PBK, PCBD1, PDZRN3, PDZRN4, PKP4, PLEKHG5, PLK3, PNLIP, PNLIPRP1, PPID, PPIE, PRKCA, PTGIR, PTGR3, PVALB, PYM1, RAB22A, RAB29, RAB9A, RAB9B, RABAC1, RAD54B, RASAL2, RASL11B, RBM8A, RBMX, RPIA, SAPCD1, SAT1, SAXO4, SCLT1, SIRT5, SLAIN2, SLC3A1, SLC6A5, SLCO1B1, SNCB, SNRPN, SNW1, SRC, SRSF1, SST, SSTR2, ST8SIA5, STAC, STRN, STRN3, STRN4, STX5, SYCP1, TCF19, TIFA, TMEM14C, TNFRSF18, TNFRSF25, TRAF2, TRIB1, TRIM23, TRIP13, TRIP6, TSC2, TSC22D4, TYK2, TYRO3, VRK2, WAC, WDR5, WNT8A, WWP1, ZBTB43, ZBTB8A, ZNF76, ZNF839
Column: pone.0187352.s002.xlsx-Sheet1-S2_Table_Comparision_of_LNX1-interacting_proteins_identified_here_with_those_identified_in_previous_studies
Caption: These lists were combined and compared to the proteins identified here using Excel software (**S2 Table**)  Comparison of LNX1-interacting proteins identified here with those identified in previous studies.(XLSX)  Click here for additional data file

Genes (58): ABCA1, ABR, ADRA1D, ARHGAP6, ARHGEF16, BCR, BPIFA1, CBX4, CDC42EP4, CGN, CITED1, CLDN1, CLDN17, CLDN2, COMT, CTNND2, CTSO, CXADR, DOCK9, EXOC8, GAS2L2, GIPR, GJD4, GPR142, GRIN1, HTR2B, HUNK, ILF3, INSC, JOSD1, KALRN, KCNA4, LGR6, LNX2, LRRC3B, MDGA1, NRCAM, NUP37, ORMDL3, PBK, PDZRN3, PDZRN4, PKDREJ, PKP4, PQBP1, PTGIR, SDK1, SHISA2, SLC6A15, SLC6A5, SSTR3, STRN, TNFRSF18, TSC2, TTC24, TYRO3, VRK2, WNT8A
Column: pone.0187352.s002.xlsx-Sheet1-Unnamed_1

Genes (247): AANAT, ABCA1, ABCA2, ABR, ACTL7B, ACVR1, ADAM17, ADRA1D, AIMP2, AKIRIN2, AP2M1, APIP, ARHGAP6, ARHGEF16, ARPP19, ATM, ATP11B, AURKB, AURKC, BCR, BPIFA1, BUB1B, CACNG5, CACNG7, CALCOCO2, CAMK2N2, CBX4, CCDC85B, CCL24, CD93, CDC42EP4, CDK2, CEP72, CFTR, CGN, CITED1, CLDN1, CLDN14, CLDN17, CLDN18, CLDN19, CLDN2, CLDN20, CLDN3, CLDN7, CLDN8, CLDN9, CNR2, COIL, COMT, CRCT1, CTNND2, CTSO, CUTC, CXADR, DAPK1, DCTD, DDX17, DEPTOR, DGKA, DOCK9, DUSP5, DVL3, DYRK3, EBF4, EHMT2, EIF2AK1, ENOX1, EPHA7, EPHA8, EPHB3, ERBB2, ERC2, EXOC8, FAM167A, FAM167B, FBP1, FDX2, FHL3, FKBP4, FOXD1, FSBP, GAA, GAGE1, GAGE12F, GAGE2A, GAGE2B, GAGE2C, GAGE2E, GAGE6, GAS2L2, GHRHR, GIPR, GJA4, GJB1, GJC1, GJD4, GPR142, GPR37, GPR37L1, GRIN1, GTPBP1, GUCA2A, HBZ, HMCES, HTR2B, HTT, HUNK, IFNAR1, IGF1R, IGSF5, ILF3, INKA2, INSC, ITGB6, JOSD1, KALRN, KCNA4, KCNAB1, KCNAB2, KCNN3, KCTD13, KCTD17, KHDRBS3, KIAA1143, KLHL12, KRT15, KRTAP4-12, KXD1, LDOC1, LGR6, LHCGR, LNX1, LNX2, LRRC3B, LSAMP, LST1, MAGEA11, MAGEB18, MAPKAPK3, MAT2B, MDGA1, MDP1, MMP15, MMP16, MMP24, MPG, MRPL19, MRPS24, MUSTN1, MZT2A, NADK, NAGK, NASP, NDUFS1, NECAB2, NKD2, NRCAM, NUMB, NUMBL, NUP37, ORMDL3, PAFAH1B3, PAICS, PAK1, PAK6, PANX1, PBK, PCBD1, PDZRN3, PDZRN4, PKDREJ, PKP4, PLEKHG5, PLK3, PNLIP, PNLIPRP1, PPID, PPIE, PQBP1, PRKCA, PTGIR, PTGR3, PVALB, PYM1, RAB22A, RAB29, RAB9A, RAB9B, RABAC1, RAD54B, RASAL2, RASL11B, RBM8A, RBMX, RPIA, SAPCD1, SAT1, SAXO4, SCLT1, SDK1, SHISA2, SIRT5, SLAIN2, SLC3A1, SLC6A15, SLC6A5, SLCO1B1, SNCB, SNRPN, SNW1, SRC, SRSF1, SST, SSTR2, SSTR3, ST8SIA5, STAC, STRN, STRN3, STRN4, STX5, SYCP1, TCF19, TIFA, TMEM14C, TNFRSF18, TNFRSF25, TRAF2, TRIB1, TRIM23, TRIP13, TRIP6, TSC2, TSC22D4, TTC24, TYK2, TYRO3, VRK2, WAC, WDR5, WNT8A, WWP1, ZBTB43, ZBTB8A, ZNF76, ZNF839
Column: pone.0187352.s002.xlsx-Sheet1-Unnamed_2

Genes (76): ADD1, AKAP11, AP1B1, ATL1, ATP12A, ATP2B3, ATP4A, BCR, CAMK2D, CAMSAP1, CARMIL1, CCT2, CDK14, CLEC16A, CTNNA2, CTNNB1, CTNND2, CTTNBP2, CYFIP1, DGCR8, DTNA, ENTPD2, ERC1, ERC2, FCHSD2, FERMT2, HEPACAM, HNRNPH1, HSPA1B, HSPA4, HSPA4L, IQSEC1, KLHL11, KRT13, KRT15, LDB1, LNX1, LNX2, MIOS, NDEL1, NDRG1, NDRG2, NDRG3, NPTN, PAFAH1B1, PFKL, PHLDB1, PPFIA1, PPFIA2, PPFIA3, PPFIA4, PPFIBP1, PPP2R5C, PPP2R5D, PPP3CA, PRKAR1A, PRKAR1B, RPN1, SLC1A3, SLC6A1, SNAP47, SPHKAP, SRCIN1, SRGAP1, TBCE, TECPR1, TRIM9, TUBA1A, TUFM, VWA5A, WARS1, WASF1, YWHAB, YWHAG, YWHAQ, YWHAZ
Column: pone.0187352.s002.xlsx-Sheet1-Unnamed_3

Genes (62): AGAP2, AKAP11, AMIGO1, ATP1B2, ATP2A2, C2CD2L, CANX, CARMIL1, CDS2, CKAP4, CLPTM1, CTNNB1, CTNND2, DDOST, EML3, ERC1, ERC2, EXOC1, EXOC2, EXOC4, FCHSD2, FERMT2, GRIA2, HACL2, IQSEC1, KCNJ10, KIF5A, KTN1, LAMC1, LDB1, LNX1, LNX2, MTMR1, MYL1, NDEL1, NOMO1, NRXN1, PAFAH1B1, PFKL, PPP2R1B, PPP3CA, PRKACB, PRKAR1A, PRKAR1B, RPN1, RPN2, RRBP1, SBF2, SLC25A12, SLC25A4, SLC4A4, SLC6A1, SND1, SPHKAP, SRGAP2, SRR, SSBP3, STT3A, TUBB6, YWHAG, YWHAQ, YWHAZ
Column: pone.0187352.s002.xlsx-Sheet1-Unnamed_4

Genes (73): AGMAT, AKAP13, AP2A1, AP2M1, CDK13, CHD2, CIT, CLK4, COPA, CSNK1D, DNAJC9, DUSP14, DYNLRB1, DZIP3, EIF3H, ELOC, ELP1, ERC1, ERC2, FBXO11, FLOT1, FLOT2, GRWD1, GTF2E2, IARS1, IQGAP1, KIF14, KIF7, KLHL11, KPNA1, LARS1, LMAN2, LNX1, MED7, MID1, MID2, MRPL4, MYCBP2, MYH9, NDEL1, NMNAT1, NUMB, NUMBL, PCM1, PEX1, PEX6, PIGR, PKP1, PLEK, PPFIA1, PPFIA3, PPP1CA, PPP2CA, PPP2R1A, PRKDC, RBM12B, RPL36AL, RPL4, RPS27L, SEC22B, SERPINB3, SMC4, TMED10, TMED2, TMED4, TMED5, TMED9, TRAF4, TRIM27, USP9X, ZCRB1, ZKSCAN8, ZNF24
Column: pone.0187352.s002.xlsx-Sheet1-Unnamed_6

Genes (10): AP2M1, ERC1, ERC2, KLHL11, LNX1, NDEL1, NUMB, NUMBL, PPFIA1, PPFIA3
Column: pone.0187352.s002.xlsx-Sheet1-Unnamed_8

Paper: PMC5679597
